Source: Rummagene, which extracts columns of genes from supplementary tables. Genes are given as human symbols even where the study used another organism, and not in the table's order.

Genes (6): CYP2B6, CYP2C19, CYP2C8, CYP2C9, CYP2D6, CYP2E1
Column: mmc1.docx-0-CYP1A2

Paper: PMC12182795
